Paper: PMC9074323
Source: Rummagene, which extracts columns of genes from supplementary tables. Genes are given as human symbols even where the study used another organism, and not in the table's order.

Column: 12885_2022_Article_9587.nxml--Gene
Caption: genes, and the risk scoring system was established based on the above formula (Table **1**)  Seventeen immune infiltration-related genes identified by univariate COX regression analysisORC1VNN2STEAP4SKA1BRSK2MSCCCR3IGHMCYP27A1DACH1TNFRSF4RPL10LCDC25ARENBACH2MMP9CD4
Genes (16): TNFRSF4, RPL10L, CCR3, SKA1, CYP27A1, MMP9, MSC, BACH2, CDC25A, STEAP4, REN, CD4, VNN2, DACH1, ORC1, BRSK2

Column: 12885_2022_9587_MOESM3_ESM.docx-0-Gene_name
Caption: P < 0.05, 27 potential predictive genes related to OS were screened out (Table S**3**)  Additional file 3: Table S3. 27 immune infiltration-related genes related to OS
Genes (26): CCR3, REN, MSC, IL1B, IL33R, CD4, SKA1, CCL23, ALOX5, DACH1, VNN2, BACH2, RPL10L, TNFRSF4, ORC1, STEAP4, BRSK2, GPR19, CXCL5, CMKLR2, MMP12, MMP9, BTNL8, CYP27A1, TREM2, CDC25A

Column: 12885_2022_9587_MOESM1_ESM.docx-0-Immune_infiltration-related_gene_list
Caption: data provided a set of gene expression characteristics of 22 immune cell subtypes (LM22) [**1**]  Additional file 1: Table S1. Immune infiltration-related genes
Genes (90): CCDC102B, CD160, CD300A, C5AR1, BANK1, AMPD1, CD244, CCL8, CD247, CCL14, ARHGAP22, BIRC3, CD28, CCL4, BACH2, ALOX5, BHLHE41, CD22, C1orf54, ASGR2, CCL19, CCL17, ACHE, CCL13, CCL22, AZU1, BFSP1, C3AR1, ATP8B4, ANGPT4, ADRB2, ADAMTS3, BLK, CD209, PGGHG, APOBEC3G, CD1B, ARRB1, BCL11B, ACP5, CD1D, CASP5, AIF1, CAMP, APOL6, BRSK2, BCL7A, ANKRD55, BPI, ADAMDEC1, ASGR1, CCND2, BST1, ABCB9, TOP6BL, CD1E, C5AR2, AQP9, CCL7, CD1C, CCL23, CD19, BARX2, CCL5, ALOX15, CCR2, CD2, ABCB4, BEND5, CCR6, BCL2A1, CD180, CA8, CCL1, AIM2, CCR3, ACAP1, CCR10, CD1A, CD27, ADAM28, CCL18, BRAF, APOL3, BTNL8, APOBEC3A, CCR7, CCR5, BMP2K, CCL20

Column: 12885_2022_9587_MOESM1_ESM.docx-0-Immune_infiltration-related_gene_list_1
Caption: data provided a set of gene expression characteristics of 22 immune cell subtypes (LM22) [**1**]  Additional file 1: Table S1. Immune infiltration-related genes
Genes (90): CLEC7A, CXCL11, CD3G, CHI3L1, CXCL13, CXCR6, CFP, CLEC4A, CD96, CEACAM8, CXCR5, CD3D, DSC1, DEFA4, CDH12, DENND5B, CD7, CTSW, CLEC10A, COLQ, CRISP3, CD72, DCSTAMP, CEMP1, EBI3, CDHR1, CXCL3, CHI3L2, EGR2, CD6, CXCL10, CMA1, CD3E, CXCL9, CRTAM, EAF2, CD38, CSF3R, CR2, DPEP2, CXCL5, ELANE, CD5, CDK6, CD4, CD79A, ADGRE1, CXCR1, DEPDC5, CD33, CD69, DAPK2, CLC, CEACAM3, CD68, CD86, CSF2, CD40LG, DGKA, CLIC2, DACH1, CSF1, CYP27B1, RADX, CTLA4, COL8A2, CREB5, CRYBB1, CPA3, CXCR2, CST7, DUSP2, CD37, CYP27A1, EFNA5, CDA, CTSG, DHRS11, DHX58, CD80, CD70, CD8A, CLEC2D, CDC25A, CD79B, CD8B, CD40, CHST15, CHST7, DPP4

Column: 12885_2022_9587_MOESM1_ESM.docx-0-Immune_infiltration-related_gene_list_2
Caption: data provided a set of gene expression characteristics of 22 immune cell subtypes (LM22) [**1**]  Additional file 1: Table S1. Immune infiltration-related genes
Genes (83): GALR1, EPHA1, ICA1, IFNA10, ADGRE3, FCGR3B, H2AC8, GYPE, GZMB, HPSE, FBXL8, ICOS, FPR3, HK3, FOSB, IFNG, CMKLR2, GRAP2, HSPA6, GIPR, FPR1, RIPOR2, HLA-DQA1, FZD3, HTR2B, GZMK, ADGRG3, IGSF6, FCER2, GSTT1, FCER1A, IDO1, HOXA1, GNLY, ETS1, GPR18, FRMD8, GZMH, GZMM, FLT3LG, GPR25, FASLG, GPR19, GPR183, FCRL2, HDC, FLVCR2, HAL, HESX1, HCK, ETV3, FAM124B, GPR171, HRH1, GZMA, GAL3ST4, EPN2, HIC1, GASK1B, HPGDS, FPR2, FZD2, FCMR, GFI1, FOXP3, GPC4, INKA2, FES, FCGR2B, HLA-DOB, FRK, FAM174B, GGT5, ADGRE2, FCN1, HHEX, GNG7, FFAR2, IFI44L, HNMT, FRMD4A, GPR65, EPB41

Column: 12885_2022_9587_MOESM1_ESM.docx-0-Immune_infiltration-related_gene_list_3
Caption: data provided a set of gene expression characteristics of 22 immune cell subtypes (LM22) [**1**]  Additional file 1: Table S1. Immune infiltration-related genes
Genes (85): KCNG2, IL5RA, IRAG2, ITK, MBL2, MAP4K1, LY9, MMP9, MAK, KLRB1, IL18RAP, MXD1, IL3, MAP9, LEF1, LAIR2, MACF1, IL26, IL12RB2, MICAL3, LAT, MAP4K2, KCNA3, LTA, MMP25, MANEA, KIRREL1, IL4, MEP1A, KIR3DL2, MYB, IL12B, IL21, LST1, LCK, IL1A, IL2RA, MNDA, MS4A6A, MAST1, MGAM, MS4A2, IL7, KLRC4, MEFV, LAG3, MS4A3, IL2RB, MAGEA11, IL7R, KLRG1, IRF8, LHCGR, IL4R, IL17A, LILRA2, KYNU, IL1B, MAN1A1, LTB, MARCO, KLRF1, RUBCNL, KLRD1, KLRK1, LIME1, IL9, MS4A1, IL5, KIR2DL1, KLRC3, IL18R1, MSC, KIR2DL4, LILRA4, LY86, LILRB2, MAP3K13, MROH7, LAMP3, LTC4S, LILRA3, KIR2DS4, MMP12, IL33R

Column: 12885_2022_9587_MOESM1_ESM.docx-0-Immune_infiltration-related_gene_list_4
Caption: data provided a set of gene expression characteristics of 22 immune cell subtypes (LM22) [**1**]  Additional file 1: Table S1. Immune infiltration-related genes
Genes (88): SERGEF, RASSF4, P2RY13, PTGDR, NKG7, RGS13, SIK1, PTPRCAP, SH2D1A, NR4A3, RENBP, P2RY2, PSG2, RALGPS2, NIPSNAP3B, PDE6C, PLEKHG3, PLEKHF1, NMBR, PASK, NCR3, PVRIG, SELL, PRF1, SIRPG, RASGRP2, PRG2, QPCT, PLA1A, PBXIP1, PGLYRP1, NTRK1, NLRP3, PAQR5, PCDHA5, RCAN3, PPFIBP1, PLCH2, RNASE6, SCN9A, RASGRP3, PTGIR, RAB27B, RASA3, NPAS1, SEC31B, PDK1, P2RX1, PAX7, S100A12, NPL, PMCH, NFE2, OSM, RRP9, RSAD2, RGS1, RYR1, SIGLEC1, PPBP, PNOC, NOX3, PRR5L, P2RY14, ORC1, SAMSN1, PDCD1, S1PR5, NME8, P2RY10, PDCD1LG2, PIK3IP1, REPS2, PADI4, P2RX5, NCF2, RPL10L, NAALADL1, PKD2L2, RNASE2, PLA2G7, RRP12, NOD2, NTN3, PTGER2, NPIPB15, PTPRG, REN

Column: 12885_2022_9587_MOESM1_ESM.docx-0-Immune_infiltration-related_gene_list_5
Caption: data provided a set of gene expression characteristics of 22 immune cell subtypes (LM22) [**1**]  Additional file 1: Table S1. Immune infiltration-related genes
Genes (80): WNT7A, TREM1, VPREB3, ZAP70, ZBTB10, TNFAIP6, ZNF324, ZNF165, STXBP6, TRIB2, WNT5B, TRAT1, SP140, SLC12A8, TGM5, STEAP4, SLC2A6, SPOCK2, TNFRSF10C, ST6GALNAC4, TPSAB1, TMEM156, SLCO5A1, TEP1, TLR2, ST3GAL6, SKA1, TLR8, TRPM4, TXK, UGT1A8, ZNF135, ZFP36L2, UPK3A, TNFSF14, TNFRSF11A, NCOR2, SLAMF1, TCF7, SSX1, SLC15A3, TEC, TNIP3, VILL, ST8SIA1, ZBP1, SLC12A1, SMPD3, MZB1, TBX21, STAP1, TNFRSF17, TREML2, TNFRSF4, SLC7A10, TRPM6, TCL1A, VNN1, ZNF222, SPAG4, TTC38, SOCS1, ZNF286A, ZNF442, SMPDL3B, TREM2, ZBTB32, SLAMF8, UBASH3A, TNFRSF13B, TMEM255A, TSHR, UGT2B17, SKAP1, TYR, SPIB, TRAF4, VNN2, TLR7, SIT1
